Gene lists read by software from the paper's tables and supplementary files (Rummagene). Names were converted to human gene symbols, whatever the organism studied; row order is not kept.

Genes (17): CSF2 IFNA2 IFNB1 IFNG IKBKB IL1A IL1B IL21 IL5 IL6 IRF3 IRF7 IRF8 SOCS1 TLR3 TLR4 TP53
Column: v1.xml-TABLE_2-Upstream_regulator

Paper: PMC5954417
